Gene lists read by software from the paper's tables and supplementary files (Rummagene). Names were converted to human gene symbols, whatever the organism studied; row order is not kept.

Genes (8): CYLD, EGR1, FOXO1, FOXO3, KRAS, PDCD4, PTEN, RGS17
Column: 13058_2014_Article_473.pdf-1-Target_genes

Genes (24): ADGRA2, CACNA2D2, CRKL, FYN, INPP5A, KRAS, LRP1B, MRAS, MYB, PIM1, RAB21, RAB23, RAB34, RAB35, RAB40B, RALA, RAP2C, RET, TNFSF11, TNS3, TP53INP1, TP53INP2, USP6, YES1
Column: 13058_2014_473_MOESM4_ESM.doc-1-Name
Caption: NJ, USA and fixed by UV crosslinking. Blots were prehybridized for 1 h at **4**  Additional file 4: Supplementary tables. Table S1. miRNA mimics used in LNA-based northern blot. Table S2. Primer sets for predicted miR-183/-96/-182 cluster target genes. Table S3. Primer sets for pri-miRNA transcription screening. Table S4. The correlations between miRNAs' targets/regulators and surface markers. Table S5. miRNAs' targets/regulators in different molecular subtypes of breast cancer. (DOC 84 KB)

Paper: PMC4303194
